Paper: PMC13190377
Source: Rummagene, which extracts columns of genes from supplementary tables. Genes are given as human symbols even where the study used another organism, and not in the table's order.

Column: 401_2026_3022_MOESM4_ESM.xlsx-S9_SEGA_sig_logFC_1_P_sites-Gene_names
Genes (2041): MTOR, EPB41L5, PML, NCBP1, PEX10, CASP3, NDRG2, TARS1, TNS2, GTF2I, TMEM109, FAM117A, ZNF609, RWDD1, MVP, TJP2, SLC47A2, LZTS2, NCOA7, RAB23, CGNL1, GLCCI1, OSBPL9, NAA20, CFL1, LUC7L3, LARP7, PIKFYVE, PNPLA2, FLCN, DOCK1, DUS2, HDGF, ADISSP, GGT7, DEPDC5, ANKS1A, RPGR, DLGAP4, GSN, CHD4, ATOX1, RAF1, TBC1D10B, TBC1D15, HNRNPM, CLCC1, ZNF638, SNRPD2, CTTNBP2, ZSCAN18, CCDC43, ILF3, BAIAP2, NMI, TRIM56, BIN2, NES, CDC42EP3, ATP11C, SCAF4, PTDSS2, FNDC3A, ATAD1, TSC1, SERF2, MARK2, PSMB10, LILRB5, LIMA1, IRF2BP2, FAM120A, LIMK2, MAP2K4, H1-4, ZBTB25, MEPCE, LATS1, NCOR1, ACTN4, URGCP, OSTM1, DENND4A, HLA-A, TOR1AIP1, CNN3, HNRNPA2B1, TTF2, ITGA4, AGFG1, COBLL1, TMF1, SKAP2, MSN, REEP4, LRRC8A, FBN2, LILRB4, CLK3, RPS6KC1, ZP2, NFIC, KDM2A, PLEKHF2, UBLCP1, TACC2, PTMA, AKAP12, AKAP13, GGA3, MAPRE1, ASPH, CNOT4, TPR, RLIM, ZC3H7B, DENND4B, SLC12A4, GPR108, TXNRD3, VIPAS39, DNAJC1, TBC1D13, EPS15L1, ATXN2, KIF1C, EI24, RANBP2, BCL2L13, SAFB, FANCA, SLC4A7, RAB11FIP1, INTS13, HNRNPA3, ATG2A, MAP3K2, MOB1A, MAP4, TAB2, CCR1, WDR55, RBMX, PPFIBP1, TRIP6, RNPS1, TRIM28, OSBPL8, SNAPIN, GAB1, UBAP2L, RAB10, CIZ1, SYNRG, FNIP1, UVRAG, GP1BB, DMAP1, HIRIP3, MRE11, PRUNE1, TOP2A, PDZRN3, STX7, ASCC2, MCAM, NPAS4, LIMD1, SNAP23, CCSER1, TOM1L1, PABPN1, BCL9L, DPF3, TJAP1, LSM14A, AFAP1, RPS20, STX12, YBX1, S1PR3, RANBP9, PALLD, COPRS, TFE3, PPP1R3D, CCDC186, PRRC2B, ITPRID2, WDFY3, LYST, ATP7A, CBFB, SPRY3, SCYL2, MAPKAPK2, PSMC4, MTDH, VIPR2, MYO1E, SNAP29, PREX1, CTIF, MED13L, USP54, DAB2IP, ITGA3, MAX, DYNC1I2, XRN2, HNRNPU, HDGFL2, KANK3, SORBS2, MXRA5, RNPEP, FRS2, GYS1, TSHZ1, PCNX3, DAPP1, SOAT1, NOAZFP, PTMS, SPATA2, ZRANB2, PDLIM4, ZFP36L2, WWC3, IRF2BP1, ATXN2L, PGM2, UBXN1, TSC22D4, CAD, EEF2K, TNS3, RIF1, CCT2, NEK9, HDAC7, RPS6KA3, NSRP1, OXSR1, ACAP1, LPIN2, TAOK3, CAMSAP2, GOLGB1, PCYT1A, IFT43, MAP3K6, LCP1, ADAM9, PAPOLA, HDAC3, KIAA1671, ZFYVE26, TMEM184B, LAS1L, ARHGAP45, ITGAL, MZT2B, PFKFB2, PPIG, DTX3L, HNRNPC, OSBP, TRIO, RNF123, BOD1L1, DOCK11, PWP2, TMOD1, CLCN7, C2CD5, TMEM63B, PLG, ERICH1, ZNF26, DDX41, ADNP, SPECC1, SRSF10, TOX4, PPP1R18, GGA1, DKC1, AMOTL1, AAK1, DLG5, EIF3J, HECW2, EXOSC9, GP1BA, PAM, DDX17, EPB41L2, RDX, AKT1, NAP1L4, LRRFIP1, PEX19, DMXL1, SRRM2, PLEKHO1, ITSN1, RASA3, SMG8, RPTOR, OPHN1, CCND2, CDC42BPB, PTPRC, PLEKHM2, LNPEP, NHSL2, PVR, GTF3C6, AHNAK2, APPL2, C1orf198, RASIP1, EIF4EBP3, GBF1, ARHGEF6, LCA5, PARP10, TBX2, CHD8, CERT1, CNOT12, SBF2, TBC1D1, CBY1, TRIM24, AKAP8, VPS26B, ARF4, SCAP, BRAF, ZFP36, MADCAM1, METTL14, MTM1, ANK2, EIF4ENIF1, STIM2, UBA6, RNF113A, WWTR1, RNF223, SUN2, TSLIG3A, GPRC5C, ANKHD1, WIPF1, RAI1, PLPBP, SUN1, AGAP3, PPP1R21, PUS1, TANC1, ZC3H18, PHF14, ULK3, GFAP, ARHGAP4, ARHGAP25, OSBPL1A, CTNND1, SQSTM1, EIF1AD, CMTM8, PUM2, NEXN, PHF2, CTNNAL1, ATG2B, SAP130, NOL3, GBE1, ARAP3, FLVCR2, CCAR2, PPP2R5D, VAV1, YTHDC2, SURF2, TBC1D23, HNRNPA1, PRR12, BLOC1S4, IRF2BPL, MPHOSPH10, ZC3H4, SLC2A4, KIF13B, RBM10, FXR2, SMCHD1, DEK, NFKB1, ZBTB34, PLCB3, MPRIP, EIF2AK4, CLASP1, FAM174C, PDLIM5, ZHX3, WNK1, NT5C2, NUP98, MED24, G3BP1, TGOLN2, IFFO1, PNPLA6, DNMT1, VIM, VPS8, ENTR1, HSPB8, TRIP4, EIF5B, EDC3, SRRM1, SSB, MATR3, CKAP5, PCBP1, DNMBP, EIF2S2, USP6NL, EXOC2, MLLT1, CWC22, RAB33B, INPP5E, GNL3L, VAPA, RCSD1, SLC20A2, TBC1D9B, EPB41, COPA, SND1, ZNF875, XPO6, GPAM, BAZ2A, RBM17, EML4, ZC3HC1, MAPK14, SUPT5H, ZMYND11, PPP1R10, PLEKHA2, KLC1, FAM184B, RBL2, EDF1, CAVIN1, CARD8, KPNA3, FLNC, FAM114A1, SLC16A2, RUBCN, SFSWAP, TMOD3, SCN5A, ARHGEF18, HMGN3, NIBAN2, TOMM34, CHMP7, HSPA12A, PECAM1, CORO1B, S1PR2, SRFBP1, ZMYM2, LEO1, CDV3, RFTN2, SNTB2, SYNE2, IL16, KDM3B, DOCK6, LZTS3, DGCR8, RRAGC, CCM2, STK10, PRPF38A, SCAMP3, PTPN13, ACAD9, TOMM20, FMNL2, NARS1, PBRM1, SH3D19, RBM25, ERMP1, TRA2A, APC, H1-3, SSH3, NCOR2, GNPTAB, EPB41L1, CDK7, MICAL3, BLTP1, CCDC88A, YIPF5, GLI3, HABP4, DUS1L, BCAS3, OSMR, INTS3, EEA1, ARFGAP2, TSR1, VGLL4, TAF15, ZNRF2, CHP1, CSGALNACT1, RBM5, CCDC102A, ACAP2, SRSF6, ANP32B, SLK, SUGP2, SLC9A1, KCTD7, PLPP1, PLXNA3, FHIP2A, RCOR3, FGD6, PLEKHG5, TNIK, CCDC9B, PALM2AKAP2, DEF6, ECHDC1, RELCH, RNF11, PI4K2A, ZMYND8, FCHO2, RPL22L1, UNC13B, POLR2A, RBM39, GTF2F1, PHC3, BANF1, BRPF1, ABI1, PHLDB1, PLEKHA5, SLC43A2, MICALL2, SRSF4, SLCO2B1, RSF1, LARP4B, RBM6, PTK7, SLC35H1, MIDEAS, KIAA0319L, YAF2, TEAD1, SNX18, DNAJC11, ATAT1, IQUB, RTF1, RBMX2, CEP192, SCAF1, CCDC6, RRM2B, GRIN2C, CCDC22, ARHGAP9, MVB12A, LMNB1, HMGA1, EVL, SEC23IP, ARHGAP1, ATF7IP, PHF3, SPTAN1, TPCN1, CDKN2AIP, SIPA1L3, DDX42, RCHY1, WFS1, DDB2, ING5, DVL3, GSE1, FAM53C, TTBK2, KCNN3, RALBP1, AP3D1, PLEKHA4, RAPGEF1, ZKSCAN8, TFIP11, SCD, RRP1B, RBM12B, HOMER3, GOLGA4, PRUNE2, CHAMP1, U2SURP, BTAF1, SIPA1L2, DBI, EAF1, SH3GL1, RANBP1, TOM1, CCRL2, ANKFY1, DNAJC17, MAP4K4, PPP1R3E, ARHGAP6, WASHC2C, KIAA1217, ADAM17, ATN1, EHBP1, FUNDC2, EVI5, BIRC6, SPATS2L, ZC3H13, CCDC91, MBP, STOX2, INF2, NACC2, KTN1, YY1AP1, SEC31A, MLC1, RGS10, FXYD1, PHLDB2, USP39, KCMF1, THOC5, ZC2HC1A, RALGAPA1, LARP1, AMFR, SKIC2, HEATR3, MROH1, FNBP4, ARB2A, FHOD1, TLN1, FAM76B, HBS1L, PLXNB2, RABGEF1, GRSF1, GRK2, TAB1, ERBB2, JUN, SCRIB, DOCK8, TRA2B, OSBPL5, NCOA5, SETD1A, MON2, SDCBP, PNN, HECTD1, RSRC2, GTPBP1, IGF2R, PLEKHO2, DHCR7, FRMD8, TMEM134, ARHGEF17, RASAL2, SPART, VAMP5, CAMK2D, U2AF2, PPP1R9B, ZMYM4, GAREM1, NONO, CRYAB, ZC3H11A, GMIP, ATP2B4, PFN2, PPL, EPN1, SH3BP5L, MPP1, ATP6V0A2, STIM1, UBE4B, HTATSF1, TWF1, ARHGEF37, GON7, ELF1, RASSF2, CARHSP1, ARHGEF12, PHIP, CELF1, DFFA, SYDE1, CILP, DNM1L, ZZZ3, SLC15A4, DOCK5, PTGFRN, GIT1, GPR155, ZBTB7B, CCDC120, NDRG3, CRIP2, PABIR1, CD276, FIP1L1, TLE1, LSP1, CIC, KLHL25, DTNBP1, SIRT6, C1orf21, FCER1G, TNRC6B, TAPT1, RPS6, DDX3X, GIGYF2, ARMCX1, FILIP1, WBP1L, KANSL3, RNPC3, WDR20, PRCC, GPRC5A, SAFB2, IK, LRP1, KIF13A, SNX9, ARHGAP29, PIEZO1, NOTCH1, PHACTR4, TNFAIP8, MAP1A, EIF4G2, RBM8A, DIDO1, CUL7, TRIP12, NEK6, ROCK2, BNIP3L, MCM3, MARCHF7, PARVA, ARL6IP4, DAG1, PRAM1, DST, LMNA, ARHGAP21, TBC1D17, MTMR3, PRP4K, PIWIL3, DUT, ALPK1, CASKIN2, NUMA1, HP1BP3, MTSS2, SMAD2, GOSR1, NASP, RAI14, KLHDC4, VPS50, UFL1, DOCK9, CAPZB, GFPT2, MIA3, S100A11, PLEKHA3, CUL4A, NEK7, PSMD11, COLGALT1, ITGB5, DECR1, BMP2K, FAM234A, STT3B, KIF1A, ZNF592, SGPL1, NUP88, NAF1, SLTM, PPFIBP2, FOXO1, CDK17, MCM2, UBR2, ACACA, USP15, PREX2, MPHOSPH8, MYO9B, SYTL4, ERG, TREX1, PTBP3, GNA13, SFT2D1, TTC7A, RPL12, GPR34, NHS, TUSC1, BZW1, SYNC, STARD3NL, NPM1, FMR1, RTN4, MINDY1, IFIT3, BRD8, BRSK1, VAT1, OSTF1, PHKA2, RPL3, ARHGEF10L, SPP1, SAMHD1, RBM15B, IQGAP1, LASP1, SH2D4A, FRMD4B, RAB3IP, CNOT1, DYNC1LI2, SLC35F6, SART1, FYTTD1, MTMR6, ENAH, MECP2, PIP4K2C, NUP58, BAG2, SPEN, H1-5, LAMTOR1, PTPN11, OSBPL3, MIGA2, SDCCAG8, DDX5, VASP, MAP4K5, DCTN2, TOE1, UTRN, HUWE1, RPL29, INPPL1, PTPN12, GPNMB, TRIM25, PRPH, STAU2, MAPT, MXRA7, ADD1, SORBS1, EXOSC10, SH3PXD2B, PDCL3, PPP1R12C, LRRFIP2, CTDP1, BBS10, PARD3, MLPH, PHC1, BCLAF3, CLIP1, UBN1, NIFK, SERBP1, PKD1L2, SDC2, NFIA, PLIN3, ARHGEF1, BET1L, PRRC2A, EDC4, PALMD, ELMO2, SLC39A6, PARN, PACS1, GPS1, ATG4B, TMX2, SLF2, ZBTB38, FLII, SH3PXD2A, PHYHIPL, FNBP1, AVEN, SZT2, ZFPL1, PI4KA, ARID4B, SON, PPP2R5E, IFIT1, RTL6, HNRNPA0, SEPTIN9, CACTIN, RPS6KB1, NEBL, MATCAP2, HECTD4, DNAJB1, WDR59, NAA40, NAP1L1, MDK, BABAM1, ROCK1, STAT3, PPFIA1, MACO1, DEPTOR, ERGIC2, SP3, POLR1F, MKNK1, PKD2, GAS2L1, RAD23B, LBR, EEF2, ARID1A, HDLBP, SCAPER, MYO7A, MYO5A, EP400, NUMBL, PRKAA1, PLA2G4C, EGFR, SLC9B2, DENND4C, CNKSR1, THUMPD3, WDR44, KRR1, RPS6KA1, N4BP1, SERPINB11, GNAI2, ITGA5, MYH9, FBXO6, MSI2, ABLIM1, IVNS1ABP, RRP8, FAM221A, DR1, SYNM, TP53BP2, LPP, HMBOX1, ESYT2, HSF1, RAB27A, BLTP3B, ANXA6, PEX5, LARP6, RRP15, NCBP3, ULK1, NRBP2, MAPK8IP1, CRTC1, SPATA6, CHKB, SORBS3, RSRC1, NUCB1, PFKL, PHRF1, F11R, PLCG1, SH3KBP1, AFAP1L1, HEATR5A, THRAP3, ACSS2, HNRNPD, GRAMD4, SORT1, NAA30, TBC1D2B, TESK2, TTC39B, BCAP31, C5AR1, CCDC32, VWA5A, FGA, HACD3, ZFYVE19, NBEAL1, MEA1, PLCD1, MYO18A, MICALL1, CETN2, SMARCA4, ZZEF1, NUP50, ARHGEF11, SLC39A14, PRKD2, DAP, FBL, CCDC25, STAT1, NOC2L, RNF10, GEM, SPATA18, AXL, CTNNA1, TOP2B, HLA-C, RHBDF1, IFIH1, YLPM1, LUZP1, STAT6, UTP20, AHNAK, MYH10, NEK1, FNDC3B, PNPLA7, EIPR1, GATAD2B, PTPDC1, GJA1, KHDRBS1, HERC1, C1orf226, CDC42EP1, KANK1, TP53I11, ANXA5, ACTR10, EML1, ZBTB43, UBE2Q1, TOP1, MAP3K5, SHARPIN, HTT, CC2D1A, CKAP4, SRSF2, BAG3, NR2C1, TMPRSS11E, RGCC, ANP32A, CD2BP2, SLC30A1, ARFGEF1, HPS5, SEC16A, KANK2, CDK12, SYMPK, EXOC4, DDX21, MAGED2, HNRNPUL1, MAP3K8, DTNA, FBP2, BCL2L12, EIF2B5, ERRFI1, GABPA, ASAP1, NF1, ZNF177, YBX3, TCEAL3, CBX8, LEMD2, UNC93B1, ZNF318, SLC66A2, SIPA1L1, MAP1S, DBNL, UBE2E1, LRCH3, GNAS, PDS5B, INO80, PRRC2C, SNX8, LSM1, ZEB2, ARMCX3, WIZ, FAM193A, PATL1, RICTOR, TAGLN2, TIMMDC1, PLXDC2, OPTN, DIP2B, PAK4, NELFE, PPP3CC, SSR3, TENM3, GPR65, DHX16, CCDC88B, BDKRB2, MYCBP2, AHCTF1, ZBTB47, MID1, MRC1, COPS7A, FEZ2, ESYT1, MAP7, SYAP1, THOC1, SNX29, FBXO4, SSRP1, R3HDM1, RIC8A, FCHSD2, LMNB2, LGALS1, RALY, TRIP10, ANXA1, ARHGAP31, AFTPH, NEK4, ACBD3, CLN6, ANHX, MINDY2, SART3, RERE, TLE3, TJP1, USP25, TASOR, AKAP11, MAF1, NR3C1, DOCK4, PACS2, NUP214, UNC13D, ACBD5, DLC1, HNRNPL, RILPL1, SEC22B, ZYX, SPTB, PTPN21, SCARF1, RIPK1, PACSIN2, PXN, SVEP1, MYH14, TMEM43, VAPB, PRKD1, MGMT, CALD1, DNAJC2, NUP35, JAM2, GFPT1, NUDT5, SPIRE1, TRAK1, EFR3A, PRKAR2A, DCP1B, BOP1, NOSIP, TAB3, IPO5, DBN1, PATZ1, FKBP15, ABCF3, CYB5R4, FLNA, YEATS2, PPP6R2, LILRB3, PTPN23, EIF4G1, SNX17, ITPKB, DDR2, FLNB, RNF213, LIG1, SIPA1, RABEP2, TFG, ARHGEF10, DAXX, CITED1, SLC12A6, NBAS, UBTF, CAPRIN1, TRAPPC14, DENND2A, SEC62, VPS13C, PPP4R3A, MAP7D3, FBXO41, MTMR12, PRRC1, SEL1L, DPM1, UTP18, ADD3, HELZ, ZNF280C, RRAGD, OR5AK2, FAM117B, IQGAP2, EML3, PDE4D, WAPL, CHD6, CCDC9, NAV2, HNRNPF, ANK3, ARHGAP18, SUPT6H, UNK, SLC4A1AP, ERBIN, MED1, SENP7, PPIP5K1, GORASP1, MFF, ARHGAP15, CDK18, PLEK, RBM7, MAPK9, MPDZ, TCEA3, PLCG2, TRAFD1, PHF23, TMEM200A, MAPK7, PRKAR1A, CTTN, VPS54, SLC7A6OS, CMYA5, SLC27A3, PLEKHA7, BLTP2, EP300, ARHGEF7, TAOK1, VSIR, TMEM233, PI4KB, RBMXL1, ZBTB20, HSPA12B, F9, STAM, DCBLD2, USP47, HCFC1, KMT2A, EPB41L4A, CRTC2, BCLAF1, CEP170, HMGN1, SZRD1, SLC31A1, TFEB, GAL3ST2, SH3BP2, TNRC18, SMARCC1, FER1L5, REPS1, CTR9, WDR24, ICAM1, DPF2, TMX1, BCAM, C17orf75, PDCD4, S100A9, GIT2, CEP128, RAPH1, ZNF219, CDC42BPA, CTNNB1, TLK1, RAPGEF6, USP8, APBB1IP, LIMCH1, GTF3C3, GNG12, PCDH18, CCDC86, BTG1, HIP1, LIMS1, HMG20A, SCAMP2, INTS10, ARLN, BTBD7, HDAC5, SMAD1, KNG1, CPEB1, PDLIM3, PKN2, ATF2, EFTUD2, MRC2, SSH1, RPL34, NF2, HMOX1, WWP2, IWS1, TUBA1C, AFDN, JUND, EPS15, HAUS6, DOK3, PDCD6IP, CALCRL, ZRSR2, OXR1, UPF3B, ARHGAP35, NHERF1, CPD, KATNIP, WRNIP1, TOM1L2, MBD3, CABIN1, LRCH1, MYEF2, PCNP, QKI, SOS1, INTS12, DCLK2, SET, COMT, KRI1, RPS17, MAP2K6, SHE, ZC3HAV1, SLC23A2, MRTFA, RGL2, AMPD2, MEF2D, SEC63, LRATD2, CD2AP, EEF1D, MTMR10, ACIN1, GLYR1, CAMSAP1, RABL6, YIF1A, RHBDF2, WDR37, CXorf38, MEF2A, TRIM22, RBM14, CADM1, UIMC1, UBR5, ESF1, SEC14L1, HNRNPH2, FYB1, THEMIS2, PALM3, SEC61B, RASGRP3, SREK1, MAPK3, STAG2, UBA1, SLC39A7, HNRNPH3, RAB3IL1, ABL1, ARFIP1, BAZ1B, GAPVD1, DAPK1, TMEM26, LRRC47, CHL1, TACC1, CAT, PFKFB3, MICAL1, DMTN, SUPT7L, PPIP5K2, USP4, CYBRD1, UTP14A, NFATC1, PDAP1, GTF3C2, CLEC16A, NCOA2, TRRAP, NFKBIA, SRPK2, KDM1A, TEX264, CASS4, SNTA1, SLC9A6, INPP5D, DYNC1LI1, ZNF384, EPS8, RALGAPA2, RNF167, INO80E, DNMT3A, PBXIP1, BICD2, FOXK1, NKTR, ASCC3, OTUD4, EEF1B2, PKN1, SRSF9, ERC1, HNRNPK, SFPQ, EHD2, SIRT1, CRTC3, CAV1, ASCC1, ATP6V0A1, NCKAP5L, IFIT5, EZR, TGFB1I1, RAB11FIP5, MYO1C, MLH1, PARP4, XRCC1, CPEB4, CD99, ALDH3A2, ATXN3, BHLHE41, FRYL, CFDP1, NEDD1, AKTIP, DDX54, TMPO, EPB41L3, TCEA1, HSPB1, CD44, SRGAP1, ALS2, NOTCH2, RIC1, SLC9A9, RHBDD1, STBD1, XPO1, ALKBH5, TMEM176B, ECM2, POGZ, CARMIL1, MED15, TPD52L2, PRDM2, ZFP36L1, SERPINC1, HLA-B, RALGDS, TMBIM1, EIF3A, PPP1R37, ZSWIM8, BYSL, APPL1, NUCKS1, DOCK7, CLASRP, PRPF38B, FUBP3, KIDINS220, PUM1, CCNK, NECTIN2, SVIL, SHC3, CEP131, TAF3, NMNAT1, ATF7, LYN, GORASP2, PSMF1, PLIN2, RCOR1, PLA2G4A, ABCF1, SRRT, CRYBG3, XPC, MACF1, CIRBP, SMG1, EPS8L2, ENPP7, NFIX, RBBP6, SPTBN1, ITGB4, HEPACAM, SPG11, NMUR2, SLC25A46, SHTN1, CDK14, KCNQ1, SERPINB2, OTUD7B, ADAM10, AZI2, PSEN1, S100A6, RIOK1, MRPL1, MAPRE2, ZNF740, NUFIP2, NKIRAS2, RTKN, TMEM230, MTCL2, EXOC1, NUP153, XRCC4, MLANA, OSBPL11, PFN1, KIF21A, NCK1, NKX2-1, UFD1, SDF4, ZNF22, RPRD2, SYNE1, GPRIN3, RNF180, CHD1, STEAP3, GOPC, ABCA1, OSBPL6, PDZD8, FBXO38, CBL, ASAP3, AKT1S1, USP10, ARHGAP32, SAMD14, CFAP57, GIGYF1, FILIP1L, SMARCA5, RETREG3, EIF4EBP1, ELOA, ARHGAP30, CAVIN2, ATP8B4, GPATCH8, HPS1, RASSF8, RBM26, EIF4E2, THOC2, XRN1, PHF10, NSD3, PRAG1, CCDC92, NFATC2, RFTN1, SEPTIN10, STK3, MED25, NFIB, UBE4A, SERPINF2, WARS1, HPS4, VPS13D, TANK, TTC1, RIPOR1, POLD3, SYNPO, KRCC1, EEIG1, UBXN4, RGL1, IGSF6, SYNJ1, USO1, LRMDA, IFT56, FAM120C, LIG3, PAF1, LMOD1, NTMT1, SQOR, CBX3, PPHLN1, CCNL2, RGS3, INTS1, RP2, USP16, GAB2, TTC28, TCOF1, TBC1D5, IRF6, GRB10, NCBP2, KAT2B, TNRC6C, EIF4E, MAP1B, AFF4, MAP3K4, STX6, CCR5, TRIM47, SP100, NIBAN1, AP3B1, PTBP1, PAG1, NIPAL2, CPSF6, ADRM1, ARHGAP12, EIF5, UBXN2A, CCDC50, ZDHHC2, SPN, NUMB, NIPBL, TARDBP, SLC39A10, OFD1, PDLIM2, PDE3A, DOCK10, EHBP1L1, CSDC2, THUMPD1, SLC71A2, ADAR, RBM20, MAP2K3, MINK1, EIF3B, GSK3A, BRD4, FARP1, RBM15, RAB11FIP2, PRPF40A, SLC30A6, PPP1R12A, XRCC6, SAMSN1, DDX6, ZDHHC5, RAVER1, SCAF11, RABGAP1L, PPP1R1C, DMD, SASH3, ATP2B1, FBXO42, CASC3, DNAJB6, LARP4, RMDN3, RRAD, UBR4, UCK1, MAP7D1, USP40, PDIA6, EPN2, HOXA10, SRSF11, ZC3H15, TBC1D22B, BCL9, ACLY, ABCC1, SASH1, SLC43A1, NUP205, LSR, NPEPPS, ARFGAP1, PARP14, RUFY1, MFAP1, PYGL, VCPIP1, CLIP2, DOCK2, ASPSCR1, PGM5, DAB2, SLC12A7, EIF4EBP2, RABGAP1, LYAR, CCDC167, ARHGAP5, PSMD3, UHRF2, CTPS2, ARHGAP17, TEX2, UBXN7, ERF, USP36, CEP152, FERMT2, SPG21, SNIP1, SCARF2, TKT, SOX2, PHKB, CLASP2, PTPN1, NEDD4L, CDC37L1, DENND2B, HS1BP3, GTF3C1, EVI2B, CCDC93, PUF60, GRAMD2B, ARHGEF40, MRGPRF, ARAP1, STK39, BRD1, KLC4, RPRD1B, GGA2, ANKIB1, ZSCAN32, MX1, CUX1, CPNE3, STK11IP, AAGAB, GYG1, SF3B2, SLC38A7, ARHGDIA, PURB, KLC2, ANKRD17, KAT7, MYO6, TNS1, TRIP11, PCM1, CDC42EP4, CDK13, URI1, CORO7, CYLD, MXRA8, MIA2, RRBP1, NFAT5, ABLIM3, GCFC2, TSLIG2, UBE2J1, MAST2, MBD2, NUP93, COPS9, SNX33, PRKAB2, ZFYVE16, RANBP3, EIF4B, PALD1, CD163, RNF31, RFC1, EIF2B4, DMXL2, WDR26, SH3BP4, EEPD1, INPP5F, PITPNM1, YTHDC1, RBM12, MYOF, ATG14, RNF20, SPAG9, TMEM117, YAP1, PCBP2, CANX, SAMD4B, SRGAP2, AQP1, AIF1, EFS, SAMD4A, ARVCF, BMS1, PLEKHH3, RPL6, DENND5A, CMKLR1, PRKAB1, MLIP, NELFA, GEMIN2, SUCO, CCNT2, FAM219A, GAK, PANK2, REEP3, PGRMC2, HAT1, SRSF3, RAB3GAP1, HDAC1, NPY1R, CMTM3, ZNF185, SF3B1, RABEP1, ARHGAP24, USP35, PAK2, TBC1D4, ALG3, KIAA1191, COIL, SGK3, MLF1, USP24, DDX24, IFI16, ETV6, SOX9, ABI2, MAST4, CLNS1A, BUD13, AQP4, SNX2, TP53BP1, CENPA, ENSA, SIK3, SGTA, NEMF, ZFC3H1, DDX23, CTTNBP2NL, ARAF, TRIM16, GRINA, PLEC, PSD4, ARK2N, ARHGAP23, RNF25, CD46, HLCS, AKAP1, DLG1, DOK1, NUP188, LPIN1, IFT140, DCLK1, EIF4G3, CERS2, SETX, PAXBP1, CAST, TMT1A, CXXC1

Column: 401_2026_3022_MOESM6_ESM.xlsx-CASE_SEGA-Input_gene_lists_genes_demonstrating_alternative_splicing
Genes (978): TRAPPC2, ANKHD1, PARP8, SIRT1, KLK8, DNAJC4, DHX32, IL1R1, RELL2, KLF6, PLAUR, TMEM33, LRRFIP2, DVL2, IQCB1, SEC13, CHD1L, CCDC15, MYOF, VCL, LAIR1, KLK12, MERTK, CHTF18, NLRC5, CDC25B, DOT1L, STX16, OSBPL3, MTERF2, CANT1, NDOR1, LOXL4, HMGCR, CTNNB1, SSH1, AKIP1, SETD5, LOXL2, RNF10, GTF2H2, ARHGAP4, APBB2, SYT8, ORC3, DCLK1, SAT1, PLEC, ERP29, ARHGEF7, DST, YBX3, FNIP1, MANBAL, VEGFA, AKAP8, NUDC, THOC5, BTG3, VPS29, DOCK7, AURKB, FBXO4, TNFRSF25, CDK6, MDM4, SNAP25, LTAP1, RAB5IF, MXD3, ABCC5, CASP7, L1CAM, ECHDC1, MEIS2, BCOR, ABCB7, MYB, TF, SCN5A, TSC1, NRP1, LRRC27, UAP1, GBA1, RAP1GDS1, FNBP4, ATRIP, AURKA, SMC1A, ELP2, FARSB, SMURF2, STARD3NL, PFKM, HNRNPDL, ANAPC10, MARK2, UCHL5, COL6A3, C5orf34, CD55, CST2, NFYC, CYP4F3, TIAL1, MYO1B, EHBP1, CCDC138, LTBP1, CCDC88C, COL11A1, MYO18A, VHL, RAD51C, PKD1, FLT1, SLCO1B3, SGO1, RBM4, PTEN, CDK10, SCML1, RRM2, PPP1R1B, KDM1A, HYAL4, RCHY1, TERT, MEN1, CD46, FGFR1OP2, BRPF1, YTHDC1, VCAN, ARHGAP17, CD44, SLC35A1, ALG12, MDM2, UGP2, WARS2, OSGEP, STT3A, RHOC, RAD1, AKAP9, ZNF76, SAMHD1, SORBS2, USP9X, PML, SMURF1, SYNGAP1, IRAK4, NXF1, PEA15, WRAP73, NT5C2, PPP2R2C, FIP1L1, SLIT2, MED24, EXOC7, GABPB2, FYN, CAV1, BACH1, AKAP17A, FMNL3, NME2, ZDHHC16, PIGQ, CES1, LAS1L, STX2, ADAM12, ACOT9, RBBP8, INSR, ARID5A, ING4, RAF1, SCEL, CNKSR2, SART3, FLNA, ESYT2, FUBP1, CD96, TP53, EIF4A2, ARMC9, CEP135, RABL2A, VPS35L, GANAB, PCM1, BCL2L11, TPD52L2, BCL2, KMT2D, POSTN, GLYR1, CCNB1IP1, MID1, ST18, INO80E, F11R, RUNX1, RASSF1, FAS, KTN1, KCNJ3, MAPDA, DPF2, NFYA, LEF1, CALU, TCF20, ESR1, MNT, STAT6, SETDB1, ATP2B4, STRAP, RNPEPL1, SNRPB, DNAJB6, IRF4, ELF2, DNMT3B, RPS24, MUTYH, MYBL2, INTS3, IL32, MKI67, ATM, MTSS1, EGFR, CFLAR, CUL4A, THYN1, CLASP1, MISO1, MCM7, DNM1L, ODF2, ABI2, CARM1, ST7, PLK3, GOLGA2, CDC20, MAPT, GLDC, ANKRD36B, FGFR1, THRAP3, BLTP1, ARHGEF12, NF2, E2F1, CPE, ANKLE2, CDK8, RAN, UBE2V1, PTK6, FGFR3, WDR45, DAPK1, POLB, TRPT1, FBH1, PTPRJ, TAF1C, TCIRG1, PI4KB, TERF1, VLDLR, CDC42, P2RX7, TP63, ADA, IGF1, ATF2, ERBB2, TNIP1, KIF1B, FASN, EIF4H, CD274, D2HGDH, SDCCAG8, UBTF, ITPRID2, SYTL1, APLP2, RNF2, SPOCK3, DMKN, CXCR4, PTPMT1, USP5, DDR1, LZTR1, ASPH, BAX, CELF1, ASPM, PILRA, RNF20, PHGDH, FXYD1, KRT10, MAST2, CTNND1, NFIB, PRRC2C, SEC16A, ATR, U2AF1, CEACAM1, AKT3, ADAM33, BIRC6, SLMAP, BRD9, ZNF207, OLR1, CDC25A, STAG2, GOLGA4, PSMG1, FILIP1, FASTK, PHF20L1, HSD17B2, PUM2, ESCO2, DHX9, SIM2, TMC7, ARFGAP2, CXCL12, CLSTN1, PACSIN1, SYK, AGER, RHOT1, VPS45, DMPK, OTUD6B, RAI14, CRAMP1, BRCA1, CSNK1G3, SLC38A2, STRN3, ORAI2, TBX19, HIF1A, MET, CXCR3, TEAD1, CAPN1, NDUFB9, ACAD8, AXL, RBM41, ANKRD12, INTS13, URI1, CADM1, PLOD2, CAPZB, BAP1, OSBPL9, BAG6, U2AF1L4, SRSF6, INCENP, CASP2, RNF40, CEP78, ANKRD10, KIF21A, DUSP11, AP1G2, CD33, PPOX, BCL2L1, BCAS1, NTAN1, SRRM1, EGR2, ABI1, EMID1, PRMT5, MATR3, TSC2, SHPRH, WSB1, PLEKHM2, WNK1, MRPL55, TNC, DOCK1, PIEZO1, PLAU, NLGN2, RBM27, RBPJ, CA12, KCNC2, GSK3B, HTRA2, KDM6A, CLN5, NDUFAF6, MAP4K4, TTC8, SPTAN1, EP400, MCL1, ATP5F1C, RAD52, NR4A1, RPS6KB1, SETD1A, BID, PPP2R5A, EED, RTN4, FANCE, ELMO2, KAT5, TEAD2, BIRC5, DIAPH1, CDK2, FN1, UFD1, COMMD4, SSR3, VDR, DRC4, FMR1, NDUFS2, RAC1, ZMYM2, CASP8, RBFOX1, GHRHR, NFIX, DLST, MAPK1, NUMA1, SEC24B, NPM1, EPB41, IDH3G, NDUFA13, CMTM7, BCL2L12, AMPD2, MOG, TRIP10, SRSF7, NUBP2, KAT2A, CLK2, PEX5, MYL6, FKBP5, CD40, CEP164, HAP1, GTF3C1, GK, ACAA1, NFASC, PPP4R1, RGS7, MCM10, PTPRC, WDFY3, CDK5RAP2, ATP2A1, ALDH1A1, ARHGEF11, USO1, C2CD5, EHMT2, HNRNPA2B1, TBC1D13, RBM39, MLH3, LMO7, PCBP4, ALCAM, ACTN1, BNIP1, TCF7L2, TNFRSF10B, SLC25A26, TPM2, EEF1D, MS4A1, CCND1, HYCC1, NAP1L4, PDSS2, PUF60, CHEK1, RUBCN, UQCC1, NGLY1, POLDIP3, CCDC50, PKM, E2F7, SMC5, NT5E, RBM15, ODF2L, IRF8, INF2, MLPH, TNFAIP3, ITGB1, IL1RAP, EZH2, MST1R, AUP1, AGO2, BTN2A2, MPG, PTBP2, P2RX5, CPEB2, CSF3R, TP53BP1, ADD3, GGT5, AMZ2, MKNK1, GFI1B, ARFGAP1, PHKG2, SMN2, EPN3, RAD50, XRCC3, RASSF8, NCOR2, SRSF3, RBM6, EPB41L5, PRMT7, PIP5K1C, SPAG9, CPSF1, RBCK1, RAP1B, USP24, SLK, CDH11, SYNE2, GLI2, PTK7, AFMID, CHCHD4, TIMP1, ARAP2, CHD3, MON2, USP33, TIA1, HNRNPM, EPB41L2, NF1, CAST, TRA2A, AFDN, LPIN1, ADARB1, ANXA7, GLI1, SMARCA5, SLC3A2, ACSF2, STAT3, TMEM14C, SETD4, CD82, SRSF1, SREK1, BRCA2, LDHA, RBFOX2, UBE2B, ATG3, KIF23, FGFR2, HMGCS1, C8orf33, MTDH, TFRC, ARHGAP19, HNRNPC, CDC14B, RECQL4, IKBKG, KLF4, GIT1, MECOM, TNIK, MAP2K7, ALAS1, MUC4, EXOC6, CHCHD7, MAP3K7, CETN3, CA9, HINT2, LIMK2, ARHGEF2, CYP26B1, CDK4, NFAT5, CRAT, HERPUD1, MTMR14, CD19, PRRC2B, DOCK9, EWSR1, PAX6, WWC1, TOP3B, GHRL, ETV1, SPAG5, EIF4G2, MBD2, KARS1, GSDMB, PARPBP, SIN3B, CKLF, CDKN2A, MKNK2, CSDE1, ATG16L1, ITGB4, SLC37A2, ESPL1, DCUN1D5, PDGFA, AR, CASP3, MS4A7, SMTN, WT1, AKR1A1, SEMA6A, NFE2L1, KIF13A, DMTF1, NUF2, CLTA, PTPRR, FER, PABIR2, ZNF517, LSR, NTRK2, SLC2A1, TMPO, FUS, THEM4, ITGB3BP, SKA2, TRIM27, TBC1D7, PAXIP1, RALGPS2, RBM5, ECT2, TGFB1, BIN1, ITGA5, MBP, LDAF1, HIPK2, RAD17, TNFSF10, ESR2, SPRY4, NME1, NAV1, SP4, CAB39L, HRAS, PCNT, MARK3, SGCE, PACSIN2, KDM5B, KANSL3, CD164, CEP95, TUFT1, CUL7, PEX26, ATP2A2, DYNLL1, AP2B1, CASP4, IL24, ADAM15, PPP2R5D, BRD8, SMARCD1, USP4, CABIN1, TRAF2, ERCC1, DNM2, TRPV4, SPIN1, AIMP2, PHF21A, ZNF638, STK25, RSRC2, PCBP2, CASP9, SLC2A11, MINK1, U2SURP, AXIN1, PPARA, RAPGEF4, CLTB, MRRF, IKZF1, SETX, CCAR1, HNRNPH1, UBAP2L, RAPGEF6, IDI1, SMN1, CDH18, TAF1, AKAP13, PTPA, COPS7A, MR1, F8, WASHC3, PARP3, FDPS, PIP5K1A, PLAGL1, MAGOH, SH3BGRL, CNTRL, SUMO1, ANPEP, TBL1X, MGRN1, ARAP1, USP8, CDH3, FLNB, PTK2, NCAM1, PRP4K, CCKBR, MADD, AKT2, TFPI, TTI1, IL7, MAPK9, HAMP, SSBP3, IFI44, DDX51, MYO15B, RPL22L1, TCF12, PVR, OS9, RAB3A, CACNA1G, ATAD2, C4BPB, NAV2, PBX3, CD47, RHBDD2, CDC23, TRMT1, PARD3, EDN2, NSRP1, DPH5, BPTF, ZNF778, MBNL2, CKAP2, EXOC1, PSD, QKI, SFPQ, GUSB, SNCB, POMT1, AZIN1, STK39, HNRNPA1, SMARCC2, SH3GL3, CTTN, CEBPB, CENPE, NMUR2, PALB2, CDCA7, UPF3A, PRRX1, GGNBP2, GOLM2, CHAC1, GNAS, ENOSF1, CLIP2, MTOR, TLN1, TP53BP2, ZMYND8, ENAH, DLG1, PCSK6, BCLAF1, CHEK2, USP19, PAPOLG, ZFX, NUMB, EFNA1, AGAP3, APP, ILF3, RBM3, GRHL1, DVL1, TXLNA, KLRG1, MYO6, TPM1, DEPDC1, LGR5, ATP11C, DMD, BORA, MTA1, VMA22, GFAP, PRKDC, FBLN2, COP1, TIMELESS, RHBDF1, ADAM7, HMMR, SMARCA1, ACIN1, RPAP3, MAGI1, BHMT2, PPHLN1, MRPL33, VPS39, DGUOK, ATXN2, APAF1, HNRNPAB, CXADR, ZRANB2, MYLK, ERBIN, RCC1, PRMT1, FNBP1, BHMT, HDAC7, DBF4B, BBX, POLE, MPL, STAT5A, PALM, DXO, PICALM, REST, MAPK11, LIMCH1, UBE2C, CALD1, IVNS1ABP, MELK, PFKFB2, DNM1, CHAF1A, DDX5, TSGA10, CSAD, NPRL3, SKIC2, PPIE, PPP5C, SCRIB, SDHC, ARAF, MYH10, MBNL1, NACAD, TFF2, MPRIP, SPP1, HECTD1, TANK, PAPSS2, RFNG, CASP1, MZB1, EXO1, HSPA12A, ITGA6, NACA, TJP1, TP73, PPP3CC, CSPP1, E2F6, KRAS, CDK1, CERS4, PRPF40A, RIPK2, TPD52L1, PPP1R10, PAK1, FAM76B, RPAIN, SMG7, LRP8, MACROH2A1, TNFRSF11A, RELA, RFX3, RAD51, MACF1, CDC25C, GCH1, UROS, VDAC3, PRMT2, GAB1, ARID4B
